Paper: PMC11404117
Gene lists read by software from the paper's tables and supplementary files (Rummagene). Names were converted to human gene symbols, whatever the organism studied; row order is not kept.

Column: uxae054_suppl_supplementary_material.pdf-5-Target_gene
Genes (5): ATF4, ACTB, ADRB1, IL6, ADRB2
